Paper: PMC9456318
Gene lists read by software from the paper's tables and supplementary files (Rummagene). Names were converted to human gene symbols, whatever the organism studied; row order is not kept.

Column: ijms-23-10121.nxml--Name
Caption: of NCBI (https://www.ncbi.nlm.nih.gov, accessed on 18 May 2022) and the sequences were summarized in **Table A1**  Summary of primers used for qRT-PCR validationIL-1βIL-6IL-10BIMCASP8CASP7ATP6V1ACCNG2NDUFS1NDUFB8β-actin
Genes (9): ATP6V1A IL6 CASP8 IL10 CASP7 CCNG2 BCL2L11 NDUFB8 NDUFS1
